Paper: PMC8066222
Gene lists read by software from the paper's tables and supplementary files (Rummagene). Names were converted to human gene symbols, whatever the organism studied; row order is not kept.

Column: viruses-13-00584.nxml--Sensor_Layer
Caption: concentrations through degradation. A full summary of reported negative regulators can be found in **Table 1**  Negative regulators of innate immune signaling moleculesRIG-IMDA5TRIM25cGASIFI16DDX41NOD2TLR3, TLR4, TLR5, TLR9TLR3TNFR1IFNAR1IFNGR1Adapter layerMAVSSTINGMYD88TRIFTIRAPTRADDTRAF3TRAF6TRAF7TRAF2cIAP1Kinase layerRIP1RIP2LUBAC (E3 ligase)TBK1TAK1TAB2/3NEMOTAB1JAK1JAK2TYK2Transcription factor layerIRF3STAT1STAT2IκBαNFκBResponse protein layerIRF1IRF7RNaseLViperinTTP
Genes (32): BIRC2, DDX41, IFI16, IFIH1, IFNAR1, IFNGR1, IKBKG, IRF1, IRF3, IRF7, JAK1, JAK2, MAVS, MYD88, NOD2, RIGI, STAT1, STAT2, STING1, TAB1, TBK1, TICAM1, TIRAP, TLR3, TNFRSF1A, TRADD, TRAF2, TRAF3, TRAF6, TRAF7, TRIM25, TYK2
